Paper: PMC9429797 (part 3 of 3)
Gene lists read by software from the paper's tables and supplementary files (Rummagene). Names were converted to human gene symbols, whatever the organism studied; row order is not kept.

Column: mmc3.xlsx-Differentially_expressed-Gene_name
Caption: Supplementary data 3
Genes (2278): SLC9A9, CBLN2, C2CD4A, RGS7, TPMT, ADAMTS7, HSPA1B, CCBE1, GUCY1B1, RAD21L1, CERCAM, MAP3K21, NT5E, MYH10, ALPP, FLRT3, PHLDB3, GPNMB, SLCO5A1, PMAIP1, CTTNBP2, CNTN1, GIPC3, STOX1, GYG1, CA12, BCAR1, CD37, SMIM10L2A, YPEL2, SAR1B, LAG3, FOSL1, ALOX5AP, AGT, PKIB, ENG, PDZK1, ACTG2, MNS1, PGBD5, CD82, BOP1, CBLN1, ATP11A, LEPROT, FANK1, FGB, ZNF385B, INKA1, SYBU, QRFP, HMGCLL1, MSLN, OAZ1, BCORL1, CMTM7, NDST3, FCMR, ENPP3, TMEM63C, SUMO3, LPAR5, ZNF214, CRYM, REC8, HIC1, HNRNPH2, ARL17A, AKAP6, PIGS, NRP2, TMOD1, CNN1, IL11RA, LYRM9, HAVCR1, VWA5B2, PDE10A, RHOBTB1, GADD45A, ZMAT1, MTRF1L, DISC1, LPXN, KLF9, LIAT1, VEGFA, SMIM24, CDH15, CSTB, ITGB3, CAMK2B, RINL, ZCCHC12, NUP62CL, SPMAP2, CDCP1, CDC42EP3, KIF26B, NR1H4, KIF5C, VTCN1, PHEX, CDH1, PAG1, GNB3, CFAP69, CCDC120, SMTNL2, TSPAN15, RUNX1T1, WNT5B, LHX1, AREG, LRRC34, KLHDC9, SPATA17, TGFA, PAX9, GID4, NRCAM, MPC1, RPF2, MMP7, ITGA7, IL17RD, IGFBP4, RSAD2, TSPAN33, SHROOM4, EID2B, TLDC2, ACBD4, ZC3H13, ZNF714, ZNF135, GRID1, TYSND1, VWA8, B4GALNT4, KIRREL3, PDE5A, MTCL1, COL4A2, RAMP1, C1QTNF6, CFAP53, CALCR, CD55, NXPH2, MYO18A, IGSF9B, USB1, ADRB1, CERS1, PTPN22, BHLHE41, RAP1GAP, TMEM121, TCF7L1, PRAP1, NEK11, CAND2, MCC, RASGEF1C, ACTC1, PROB1, EID1, HINT1, PABIR3, PNO1, DICER1, ROBO4, MTMR8, NDRG4, CDKN1C, SHANK1, TSC22D1, PLCH1, CTNNAL1, SH3BGRL2, SCN4B, HAS2, NRIP3, SERPINA6, FBXO27, DRC12, SCD, ANKRD2, SMIM14, ABHD5, RAP1GAP2, IFI44, FAM227A, SMURF2, ZNF512B, MT1F, UHMK1, KCNV1, RFLNB, ULK2, PTPRN, NOXA1, ATP7B, CABLES1, STAB1, RAB11FIP4, ACOT1, DCAF5, TRIM6, POPDC3, LHX2, SLC44A3, GRIK4, IFIT2, DNASE1, MALL, TAF9, PTH1R, TCF21, STPG3, CCDC136, ARMCX1, PDE9A, PPP1R3F, JAK3, AASS, RIMBP3, AP3S1, TLE6, CLEC18B, NPL, ARHGAP22, C16orf86, C1RL, B3GALT5, CLSTN2, KLHL24, MAG, SLC22A3, ELAVL2, MRPL18, SPP1, SHMT1, DNAJB4, NDRG1, ORAI3, FAM181B, SSR3, FOLR1, MYO1D, SNX3, DIPK1B, ARHGAP39, CFAP221, WDR62, PPIL3, TRANK1, PTH2R, CFAP184, H1-2, ADAMTSL4, COL14A1, EFCAB12, OLFML2B, CCND1, PAK1IP1, CNIH3, CIB2, PROS1, DOK6, ABTB2, PRODH, IL4I1, MOB3B, PRR36, CHST7, MDK, NFE2, ATG9B, DNMT3A, KCNH3, SNX10, BCO2, NKX3-1, ST6GAL1, PIBF1, DGLUCY, LACTB, ADAMTS5, OLFM2, VSTM4, APOL1, NMNAT2, RNF144B, SMIM10L2B, DPYSL3, IRGQ, COL22A1, OIP5, DHTKD1, EPHB1, MLPH, FOS, CLEC18C, SRPRB, PAX6, RNF223, ERBB2, F2R, YPEL3, SFMBT2, NAPSA, VGLL3, KCNJ16, SMG6, GDAP1, ZNF624, RHOV, NSUN7, CDC20, CLDN11, ZNF880, ABCC6, CACNA1H, USP18, IFNLR1, CXXC4, CPD, CPM, TUBGCP3, DHRS1, DDIAS, GIP, SEPHS1, HCN3, APOE, RAB15, SEMA3D, POLR1G, RCBTB1, TWIST1, ADAMTS14, TBKBP1, NGF, CTC1, PAPPA, RAB9B, SLC35E1, CSF1R, KIF5A, CACNB4, IRX4, NR2F1, PFDN2, MMP1, ELAPOR2, SCX, BMPR1B, PPARGC1A, KLF4, CRYL1, ODAD2, ADCK1, TMEM130, IL20RB, RCN3, CXCL8, CLIP4, EXOSC6, ZBED2, MT2A, UPK1B, CFAP70, TAL2, RASGRF1, ZNF572, ASB9, LIPC, FGG, SHISA9, RAPGEFL1, AQP7, EFHC1, UAP1L1, DAPK2, RASSF4, PROC, GAS2L1, PCCA, SFRP4, PITX1, MACIR, NFKBIZ, FNDC11, CRMP1, TLCD1, ZBTB47, BTG4, HPN, POLM, FAM43A, ANXA13, P2RY6, ARL10, GPR176, FBXO16, SCRN2, RSPH14, SLC17A3, TRPV2, ZNF839, CHRDL1, MAPK8IP2, CHI3L1, TECPR2, GRAMD2B, HOOK1, SLC51B, CD24, CHAC1, ATP6V1B1, FBLIM1, C3, LIMCH1, NKX3-2, MAGEH1, THEM6, MAPK15, CFAP46, PRDM8, KIAA1549L, MAGI2, CHST2, SLC3A1, ETS2, G0S2, B3GNT6, ARMCX3, PTX3, DTX1, GPR27, HOXD11, OCLN, NTRK1, POLR2C, ACP5, GRK5, FAM161B, SPRED3, CADM3, MDFI, VAX2, TRMT9B, SPON1, ASGR1, LRMDA, KMT5C, PEX11G, HAP1, DPP4, TCF3, IFFO2, TRIM22, MAEL, RRAS2, EPHA2, NBPF9, H2AC6, HGD, ITGB6, TRIB1, H2BC11, NATD1, ATAD5, RASSF10, CD70, ZNF117, CHST13, CES4A, KLF2, ZNF853, MYO3A, PALM, RIMS1, PDE11A, PBXIP1, FOXC2, AP1G2, LPCAT2, PSMG1, SERPINA1, SYNJ2, SMC1A, CCDC110, LRRC46, TTC9, SYTL2, ARSL, NEURL3, RBM24, ADSS1, DPF3, MSI1, ABAT, TSTD1, SMAGP, ALDH6A1, DCAF12L2, FBXL16, QRICH2, KLHDC8B, HOGA1, TMEM59L, PLA2R1, HMGCS1, CCT5, BDH2, KLHDC2, DTX4, MISP, LONRF3, SLC40A1, DGKH, TXNDC16, CAMK1D, SOX4, ARHGEF4, TVP23C, PLA2G4C, CNR1, SPSB2, PLA2G6, SLC45A1, TMEM121B, EDARADD, RTL9, ISL1, IMPA2, RTL5, GPR68, OASL, NPTX1, ARPIN, SH2B3, CGN, DDR1, NLGN1, SLC25A27, SLC68A1, ATP2B1, LGMN, C2CD2, ABCB4, JAM2, PBX2, AGAP4, PTPRH, VAT1, COX6B2, RASA1, ME3, SH3TC2, LSM7, PTTG1IP, TCP11L2, CLEC18A, TC2N, YRDC, TEX22, KCTD11, SLC2A4, EFEMP2, PTPRJ, SORBS2, MAB21L3, ZNF182, NEK3, NBEA, ZNF554, ABCA1, RIMKLA, SORBS1, C8orf88, NINL, DNAJC6, NQO1, PTPN6, SLC48A1, UST, MT-ND5, CFAP43, ANGPTL2, MID1IP1, EML2, EGLN3, ITGAV, BFSP1, PLPPR5, CRISPLD1, ADAMTSL1, PLEKHA6, GRIP1, MMP11, IMPDH1, NHLRC3, ARHGEF25, ACADL, CLDN23, CDC42EP5, CLSTN3, DCDC1, NCEH1, SERHL2, SGPP2, L3MBTL3, KCNAB2, CD274, THBS1, SRSF12, FRAT1, ROR1, TRIM9, KCND1, TNK1, ACTBL2, ADD2, KCNC4, SLC2A12, SAP30, NTNG2, FAM167A, GOLGA8H, KYNU, SHC4, CRYBG2, RAB7B, FOXS1, C4B, ZNF614, ZNF222, HERC3, SLCO4C1, ZBTB42, LIMA1, ATL1, JCAD, HSD17B7, ZNF439, SGSM2, NPW, RPS6KA6, TTC8, GPC4, ABHD12B, METTL27, FGFR3, DENND6B, CPA4, RAG1, PLGRKT, ZNRF1, DLG3, DNAJB5, HCN4, ACSL1, PRSS36, CABYR, EMID1, TSPAN2, POP4, PYROXD1, GLIS1, SLC6A16, LRRC32, AMIGO1, STEAP2, SPHK2, DHRS12, SH3PXD2B, IFT140, CYTL1, SVEP1, FA2H, GABBR2, GPATCH4, ERO1B, SELPLG, SAT2, DSP, DDX49, PAPLN, CNNM1, FGFR1, CLDN1, CHST9, PBX3, CFAP58, TAGLN3, CFAP57, PEG3, HOMEZ, SLC34A1, ERG, STON2, ITGA6, CIMIP2B, PRDX2, ADGRE2, HOMER2, PDE4C, PPP2R2C, AMACR, RPL26L1, SNTB1, CA2, SLITRK5, TRPV3, PRSS23, BACE2, MAPK10, BIVM, KCNJ15, THSD4, DNASE1L1, VWA7, ADGRB2, CADPS2, SLC35D1, SMC1B, FUT6, KCNC1, ZFP36, BCAS1, BAZ2B, ZNF396, NIPAL4, ENC1, KLHDC8A, SLCO4A1, GSAP, EPG5, CSPG4, FN1, ZNF575, KRT17, ITGB5, DACT3, SLC7A11, COL4A1, PXDNL, RBM47, ZNF334, SGMS1, APOBEC3G, HIC2, GBGT1, NPY1R, EFHD1, ENTPD8, TMEM50B, CHRFAM7A, PTP4A3, RBM20, TXNDC5, COCH, IL11, DNAI3, VANGL2, KCNQ1, KLF5, TENM4, ZBTB2, MPP2, LIX1, NAGLU, BMF, FCGRT, ENTREP1, PNMA6A, PKHD1, BMP1, SORD, SBF2, ADGRE5, TRMT1, DNAAF3, USP11, MON1A, PTGS1, PJVK, LCTL, NEFL, LIPG, ILDR2, SRMS, DGKI, EXOC3L2, PSD, HAND2, ATRX, ZNF469, GRB7, GADD45GIP1, SLC22A31, SLN, CDK15, WNT7B, IFIT3, PIWIL4, PIP5KL1, TUBB2B, XTBD1, TCEA3, BAHCC1, RAPH1, CA11, EPB41L4B, ADAMTS15, SOX18, CD83, PTPRR, IFITM3, S100A3, BCAN, TPSG1, RAD51D, FAM228B, RIOK2, LRP12, CEBPA, MICAL2, APOC1, C7orf57, GREM1, CXCL2, LRRC63, CTPS2, SRPX2, CSPG5, MICU2, SYT12, SLC26A1, TDRD9, EIF2B3, PRKN, HUS1B, PDGFRB, ZNF165, SESTD1, KIF12, N4BP2L1, CCDC144A, KCTD12, CDKN2C, H2BC9, ICA1, NLRP11, ZNF568, PELI2, TMEM171, KISS1R, CLDN3, RNF183, XKR5, ADARB1, TCIM, IFRD2, SEMA4G, MYEOV, MERTK, CIAPIN1, MLKL, MEI4, FAM117A, MAN1C1, ARID3B, SLC35F3, KNDC1, ZNF296, TMEFF2, GPIHBP1, RASD2, ACSM3, IL22RA1, XDH, CARD9, ADGRL3, FRAS1, MEF2C, GLP2R, IQUB, SYTL1, RASSF3, KATNAL2, RAD23A, HOXC13, DOC2B, PAQR9, PAN3, GNG12, FREM2, TMEM126A, ZBTB25, TUBE1, FIBCD1, ATP6V0A4, ZNF362, RIPK4, MAP2K6, CALCOCO1, KIF26A, ENPEP, LAPTM5, RFX3, ARVCF, BCAR3, ARMC3, PPP1R3E, DCN, LOX, FUT9, MPHOSPH6, NBL1, ADAMTS12, RASSF1, EFCAB11, ITGA1, PHYHIPL, FAM171A2, PNCK, BTBD19, GALNT16, DEPTOR, LANCL3, FAM174C, ZNF699, BTG2, SLC6A13, SLC16A4, PPL, SLC1A5, IFRD1, FYN, CHRD, SORL1, TM4SF4, PHLPP1, ZAR1, UNC13A, CYFIP2, MST1R, NMB, TMEM145, TMEM43, CDK2AP1, ADGRA2, SGK1, C1orf21, CAPS2, SLC29A4, NEIL3, OTUD5, ELF3, ZC3H6, LRRC37A3, RHOB, HNF4G, ERBB3, DLGAP3, GPR3, LHX5, SENP7, CRACD, ABHD6, CDH6, ART5, THNSL2, FGF5, PPIH, CSF1, SPATA24, IL1R1, ERFE, PRDM13, LRRC75B, SLC60A1, GATA2, TTLL10, TCAP, ITK, TLL2, STK17B, ECE1, NALF1, PERP, TLCD2, STON1, BOC, CCDC191, TCAF2, ARHGEF39, UGGT2, SPTB, OSBPL7, TEX15, OVOL2, DVL2, DKK1, PDE6G, ARPC1A, PCSK1N, RASSF9, KIF1A, SMO, MYT1, AICDA, RUNX3, IL31RA, PIK3IP1, SGPP1, PLTP, PDLIM1, RAB38, SEMA7A, SLC38A5, CCDC158, CYP27B1, ELOVL6, CLIC3, FAM107B, MBTD1, ODC1, RTKN2, RGS5, AURKC, GALNT18, SLC37A2, GABBR1, HSPA12A, SDHB, TNNI1, SLC6A9, ENTR1, PUDP, TMEM98, MCUB, TMEM254, GYG2, AHNAK2, GRN, HOXC11, DNAJC3, KSR1, CNTN6, RCOR2, HUNK, ELL2, EPOR, MAOB, ZNF30, ITGA4, UBP1, TRIM71, C1S, SPX, STC2, COL4A5, MT-ND6, MYO10, DES, RAPGEF4, ITGAX, UTP15, E2F5, ZSWIM8, PCOLCE, CCDC71L, UGT2B4, PRSS16, DRC11, GAREM1, RAD9B, FST, C4A, CMKLR2, ARGLU1, CORO6, SREBF2, SHF, BEX2, TCF4, SCNN1A, EDA, PAQR6, SERPINB7, RTN2, SRXN1, CALCRL, FOXO6, CNTFR, RIPOR3, DNAI4, TNFAIP8, ETNK2, SCG2, PTPN13, NSG1, MTHFD1L, RWDD4, STOX2, POGLUT2, PRXL2A, NOG, CTU2, DERL3, ALPL, FAT3, LRRC71, TMEM273, HKDC1, CLYBL, SLC49A3, ZNF446, NKAIN4, GSN, BGN, DOP1B, IVNS1ABP, BRWD3, PMEL, CHSY1, NDRG2, VASH1, KCNQ2, PAQR5, SBK2, ITPR1, LPP, CBLN3, FLT4, CNRIP1, EPPK1, ALDH7A1, SSC4D, NPEPL1, RENBP, MATN3, KHDRBS3, TBC1D8, KHNYN, SLC2A10, MIEF2, CES3, ZNF365, TMEM51, OSBPL10, TST, PLA1A, ACMSD, MYL4, SEMA5B, C1R, SCIN, RBM11, CHURC1, AMN, PGGHG, PAQR8, GPR137C, ZNF569, EPHA5, MAP3K5, CDC50B, CXCL16, DPY19L2, CFP, PIGZ, MFSD2A, RGS17, OPRD1, ANKRD13C, RCAN1, ALOX5, WDR86, CYP2S1, PPP1R14B, ARFGEF3, VCAM1, SLCO2A1, RWDD2B, TMTC4, KCNK15, FBXW4, ADCY8, FBLN5, IFITM2, MCF2L, OSR1, HLF, EPCAM, CLIC6, MRPS24, SCGB3A1, TIMD4, KRT15, HECW1, LRFN5, IRAK2, F2RL1, LIN28A, CYP26B1, KCNS3, NIF3L1, STX11, GLS2, MDGA1, OPRL1, IL12RB2, KCNMB3, DYRK1B, DENND2A, C1orf116, COTL1, TRIB2, COL6A3, AKR1C3, CCDC8, TMEM169, CEMIP, MLXIPL, DYNC1I1, TSPAN5, ZNF467, LHX9, MEX3D, NLGN2, ADA, LDHC, FZD7, RNASEK, SLFN13, SH2B2, ACTN3, EPHB3, SBK1, MTUS1, TMEM92, ABCB1, CPLX1, IP6K3, CDKL5, ZNF821, CLDN12, ARMC6, DUSP15, FAS, LMO4, BEGAIN, ADAM11, COPS7A, LAMA1, DUSP7, PARD6A, CLEC11A, KBTBD8, CDH3, LRRC7, PLD2, GLCCI1, STK11, KLHL30, PTK7, KLF8, SEMA5A, PDCD1LG2, AOX1, SLITRK3, ZBTB8B, PDE6B, SLAIN1, NTN3, C3AR1, BMPER, PCMTD1, LRRC4C, SALL2, ERV3-1, ZNF501, KLC3, TRIM55, PTGS2, IRF5, ADRB2, MYO5A, PIPOX, ATP8A1, CNTN4, BPHL, EPHA4, PCDHGB5, GK, SLC16A13, HSD17B8, ZIC2, SLC23A1, GRIK2, MRPL36, CMTM8, KCNS1, RNF150, MACROH2A2, THSD7B, PLAAT3, GDF7, ZNF35, JADE2, BEX3, SHC2, RPRML, CYP26C1, KCNK13, ADORA1, SCG5, DEFB1, RGS9BP, ICAM1, TRIM45, EDIL3, ADAMTS6, PHC2, ANKRD1, DR1, PRR5L, CADM4, VDR, ULBP2, ARSJ, STARD8, NAT14, TJP2, PRDM1, PORCN, TMEM170B, RASAL1, EVI2A, PTGER3, ZNF556, GNGT2, SULT1C2, ATOH8, LCK, GLUD2, SLC25A4, NKIRAS1, CACNA2D3, IFT88, EZH1, CYP26A1, AQP3, MPP4, MATCAP2, SLC2A2, ANO2, CAVIN2, ADAMTS8, ODAD4, GLTPD2, SYNGAP1, UBE2G2, DHRS9, DNAJC18, MGARP, HYCC1, GBP2, ZNF843, PLCB4, COL8A2, C21orf91, RNF43, DEPDC7, SRPX, NMU, SARDH, NIBAN1, SH3RF2, TNFRSF10C, SPRY1, B9D1, MTHFD2, TLN2, LARGE2, USE1, ARSA, KIAA0753, EVL, PBLD, SEMA6A, TAMALIN, RRAGD, PLAUR, NPPB, KRT7, B3GNT5, SYN2, CD9, RASGEF1B, LZTS1, FBXO2, GPR132, SBSN, DIXDC1, HLA-DMB, KITLG, SOX6, C6orf52, UAP1, NT5DC2, ADD3, NMRK2, RPL36A, MGAT3, SERPINF1, PCDHB3, MFAP2, ACE, LAD1, HDAC11, KIF13B, EFNA1, ZPLD1, ANK3, PAX2, N4BP2, SEMA3A, RPGR, CLPTM1L, PATJ, RAB26, ZNF488, RGS22, RGMB, CCDC80, IRAK1BP1, GGT5, IL17RB, IGSF9, ZC4H2, GNG4, ADRA1B, POLR2L, FMOD, SLC27A6, SYT16, UNC5CL, JAG1, SSH2, AMOT, KLHL22, ZNF287, TBX6, HOXA13, SOBP, DPYSL5, GDPD1, TANC2, HPD, ELAPOR1, PXK, DOC2A, SASH1, NPY5R, PDE2A, FHIP1A, EFNB3, MAJIN, WSB2, SIGLEC15, RELB, ARF4, ADAMTS10, KAZN, MARK1, FAM149A, BNC2, LRCH2, TPPP3, ADAMTS16, TP53INP2, SAPCD2, ALKAL2, NPPC, HOXA5, EBF4, PLCXD1, WIPF1, BEND7, ZNF418, MAGEE1, GPC6, KIAA1614, ENPP5, MEGF10, FOXO1, IL2RB, CCDC40, ST6GALNAC3, DOHH, TDRD10, BICDL2, OSCP1, VPS28, PKDCC, SALL1, LRATD1, CAPN12, ZDBF2, PLEKHA5, GAP43, ARHGEF40, ULBP1, FARP1, AEBP1, SRM, WNT11, TMC4, PROX1, ARHGAP28, S100A4, IL7R, PLPPR3, LIFR, EGR3, RNF175, ABI3, PLAT, ACSS1, LIPH, CFAP251, SLC16A6, USP27X, GPR37, VILL, VAV3, PPP1R1B, CEP57L1, NPR3, PRXL2C, KBTBD7, RAD51B, CPT1A, CARF, SLC17A1, SLC6A20, KCNH2, PDCD2L, ECI1, LENG9, NOS2, TIMM10, CYP2U1, SYT13, CCN5, RNF44, MAL, DDX60, GOLGA8N, MBP, WNT10A, PLIN4, SLC38A4, PLA2G4A, TNFRSF21, FAM50B, TSHZ1, KLHL13, SAMD9L, ZMYM5, AIFM3, MME, HDAC10, KL, GRB14, CCDC198, SPINT1, HHAT, ARHGEF37, RAB42, THBS4, HAS3, SLC16A14, C1QL4, CAMK4, MYLK4, SIMC1, EDN1, GKN1, APBB1, TCN2, KCP, EPHA6, PRR29, LAMC2, POLR3G, TESC, SULT1A1, FZD2, CEP112, ARHGAP24, FABP6, ST8SIA5, ADAP2, ULBP3, DNAAF11, PTGER2, HIP1R, CRABP2, EEPD1, RLN1, C1orf115, KCNQ5, PCDH10, FBLN2, ACOT7, PPM1L, PLXNA2, RP1, LEPR, AKR1C1, PELI1, SLC29A2, TERT, FOXJ1, MRPL54, LONRF1, PNPLA3, ETV1, CGREF1, AOAH, SPMIP4, CERKL, SERTAD1, MSR1, TBC1D10C, TBC1D8B, MAPKAPK3, NIP7, SYNE2, GJB3, IL1RAP, RBM43, GCC2, PLSCR4, ZNF85, ABHD4, GRWD1, CMPK2, CD96, ARL4D, GABARAPL1, RPS6KA3, SHE, CEP68, ATF5, TMEM88, KLHDC7A, BRIX1, PYCARD, SAMD15, NFATC4, BORCS6, MAGED4B, LYRM7, SOCS1, SPRYD3, EGR1, RAPGEF5, VWA1, ATP6V0B, EVC, STING1, MAMDC2, FRMD3, LRIG3, TCP1, NHSL1, ITPRIP, NECTIN1, GNG13, WNT3, CLBA1, UNC13D, ANO9, SNCG, IGDCC4, TMEM74B, LMBRD1, CSDC2, ZNF732, PLXDC2, SOWAHA, SLC44A5, CTSH, NCCRP1, B3GNT7, SACK1F, ETHE1, MPHOSPH8, C5, WSB1, SYNGR1, FMO4, GIPR, F2, COG3, TMEM158, INSR, DVL1, STEAP1, MAP2, PITRM1, SLC19A1, CIMAP1B, PDGFRL, ERCC5, ZMYM2, ZFHX2, CALY, ADGRG5, MYO1F, DRC1, STX3, LRRC4B, PID1, TTC39A, HOXB8, PLXND1, CTSS, IGF2BP1, SYTL4, MAF, CRLF1, TRAF3IP2, LHFPL5, STAMBPL1, ABTB3, PPP2R3B, LAYN, TLE2, RDH10, EAF2, DPYSL4, TRAF1, GGT1, CILP, YPEL4, CD44, TMEM86A, MYPN, SELENON, LAMA5, URI1, DGCR6, GPC3, PCSK4, SQLE, KCNN4, ITM2B, IL10RA, NAAA, EVPL, TJP3, SLC37A1, L3MBTL1, FOXC1, GLI1, GPR162, TEX19, GRIA4, CYP27A1, SYTL3, FGD4, PARD6B, SAMD5, SLC7A7, FGF1, CD163L1, NTN1, SLC38A3, PITHD1, RASGEF1A, CYRIA, RAPGEF3, HLA-DMA, MYL7, TMEM107, PLPP4, CHORDC1, SLC7A10, ANXA8, MVB12B, APOBEC3F, C3orf80, CDH18, DZANK1, TNFSF9, ZNF385A, MYO3B, TRIM7, ZNF283, N4BP3, SPTLC2, TNFAIP6, SH3GL3, MKRN2, CYP2W1, EDNRA, NTF4, AK6, REPS2, MT1A, MT-CYB, IL1R2, DAW1, SPATA7, SMIM1, NEUROG2, PROCA1, TMEM102, ANKRD34B, SELENBP1, EFCAB6, HS1BP3, TMEM94, SDS, SLC6A12, ADAMTS1, NUTM2D, ZNF157, DORIP1, VEGFC, DOK7, ASPG, CLDN2, FMN1, CCDC85A, HBA1, LLGL2, CDH17, ARHGEF9, GCNT4, SULT1A2, HOXB2, ALS2CL, PLEKHA4, RUNDC3A, NHSL2, PDGFD, NEGR1, HOXD10, CFAP54, ZNF844, GLRX, GAL3ST1, AMBP, RIPPLY3, CLDN16, CKMT1B, AP4S1, GOLT1A, AXIN2, PRKAA2, ZNF790, CDKN2D, FAM174B, MOAP1, SLIT2, LRG1, AHRR, UNC5A, H6PD, CCDC122, FRMD4A, PURG, DLX1, CEBPD, AGO4, IRF6, ADORA2B, BMP2, GJA3, PRIMA1, CASKIN1, CEP162, WDR19, NFIX, ZFYVE26, DSEL, YARS1, NID2, ZNF560, RHPN1, TM9SF2, LSM10, TTLL6, ZFPM1, CDH2, ECHDC3, TMEM87A, GALNT3, ADGRL2, ADAMTSL3, ZBTB10, RELN, MRPS12, ZNF566, C11orf68, LMBR1L, NPIPB15, BTBD8, TM7SF2, LMNTD2, NEFM, FAT2, NOVA1, HYAL3, NEIL1, GPAT2, ALPG, IGF1R, TLE1, NPAS2, SDHAF1, ZNF541, TNNC1, TRABD2B, KCNMB4, NEK8, EID2, DNMBP, S1PR1, GNAL, SLC43A1, PHOSPHO1, CASZ1, MAP3K12, SPECC1, GATA6, ANKRD33B, FOXD1, ADGRG3, BCL7A, ANGPTL4, AMPH, DLX4, PABPC4L, SH3BGRL, BRCA1, EXOSC4, PRKCQ, ARHGEF35, OSBPL6, MYO7A, MAP6, TCF24, HLA-F, SIPA1L3, CHGB, CLGN, MYO5B, GSG1, H2AC25, CERS4, CFI, FXYD2, ZFPM2, ACVR2B, ZMYM3, AK8, UQCC4, SULT1B1, VGF, FBN2, BCL2, ZFP92, SCN1B, KCNMA1, MTARC1, PRSS35, GLDC, RGS4, EN2, EML1, EXOC3L4, TSPAN7, PHF3, CAPG, GUCA1C, TYW3, NMNAT3, DMGDH, MET, CTU1, INHA, PNMT, DNAJC12, GPX3, MMP17, PDCD4, SKAP1, PDE4D, KCNG1, ZC3H12B, KCNJ3, TNFAIP3, OGDHL, GAREM2, BASP1, NAV3, PRKAG2, BEX4, IQSEC3, PPP1R14C, SCUBE3, KCNJ2, KLF16, SF3B5, SEMA6B, PKN1, CDH16, BATF3, P2RY1, ICOSLG, MRPL41, GUCY2C, JUP, POMT2, TMEM187, FNDC3A, SLC22A1, PRRG4, LDHD, MSC, CYS1, MTMR11, HYDIN, TMEM108, PDCD1, RRP8, SLC30A2, SLC25A33, ACCS, MARCHF9, PDE7B, THEMIS2, TMEM267, TMEM47, CCDC181, PDZD4, MT1E, STAT1, MMP2, HSPA2, TPP2, KREMEN1, MKX, SDCBP2, ACSS3, TIAM2, COL5A1, TFRC, DCBLD2, ADAM18, NEFH, NEURL1, FAM89A, ADGRG1, VWA5A, PIANP, GPR173, SLC22A17, NIM1K, LGR4, HGSNAT, ZDHHC15, ANTXR2, FHL2, LXN, SLC25A35, KCNJ13, CALB2, ST6GALNAC5, COL20A1, BIRC7, TMEM150C, EIF4E3, KCNH4, BDKRB2, BICC1, DCHS2, GCLM, CHAC2, PLEKHG4B, LARGE1, CNKSR1, CFAP91, HTR7, PLLP, CXADR, NICN1, OPLAH, CAMK2N1, KCNK1, FUZ, RSPO3, ESPNL, PLCG2, TCF7, KRTAP2-3, OLFML2A, FBXO15, GAS2, PALM3, SLC1A3, TIMM44, MARCHF3, RBP5, MNMIP1, MARCHF2, LMTK3, RIBC1, ATP8B1, EPB41L3, B4GALNT3, PTGER4, RGL3, MPZL3, NIPAL2, SCNN1D, FSIP2, GPHN, MGAT4A, NEK9, RFLNA, SLC16A2, SECTM1, RFXAP, AKT1S1, SDR42E1, CFAP119, SERPINF2, ITGA3, CSF2, ABCD1, PLCB2, GLT8D2, NLRP1, COL9A3, ARHGAP6, SYTL5, CEP85L, SLX9, KRT34, EGFR, GPRASP2, ATP2A3, NANS, ANO5, SH3BP5, CLDN9, HMGN5, MAPRE2, ATPSCKMT, ACE2, DDTL, CCDC85B, PLPP3, CEP126, MYCL, AMY2B, NR3C2, ZDHHC14, DCBLD1, JUNB, C1QL1, MAP7, NME5, BIRC3, FBXL20, FAM120C, KASH5, PPFIBP2, VSTM2L, MTARC2, SYT15, TRIM61, TXN, B3GNT3, INAVA, GUCY1A1, SCARF1, PDLIM2, FNIP2, DTWD2, TSHR, IFITM1, RADX, DCDC2, EIF5A2, TNPO1, NDUFAF2, FGA, ZNF578, CCDC107, KDM6B, HES1, PLAC1, MTSS1, TMEM167A, STAC, TRO, FOXO4, MAP7D2, CCL20, SLC4A4, SIX2, ELF1, FRK, ARMCX4, ANKRD10, KIF21B, PLEKHG6, CPED1, B3GALNT2, CD22, WDR4, LRRC37A2, PDCD5, HS3ST3B1, SEC13, SESN3, MYBL1, SACK1B, FAAH2, RHBDD3, C6orf141, ADAM12, AK5, NOTCH3, WFDC2, CRB2, TNNI3, ATOSA, WDR31, ABO, ANKRD29, ARSD, TLR4, AK7, NOC2L, THY1, GPC5, SMARCA1, PNMA2, GDNF, CHKB, DSC2, SPNS3, GPR153, AP4B1, PLAAT4, RASGRP1, NOSIP, CREG2, FAXDC2, CDYL2, PEG10

Column: mmc1.docx-7-Gene
Caption: Supplementary data 1
Genes (6): ITGA3, LAMA1, ITGB6, SALL1, LAMA5, ITGB5
